Source: Rummagene, which extracts columns of genes from supplementary tables. Genes are given as human symbols even where the study used another organism, and not in the table's order.

Genes (5): DPYSL2, EN2, GABRG3, KCNB2, RIMKLA
Column: 41398_2020_Article_1029.nxml--Gene
Caption: EN2GABRG3DPYSL2KCNB2RIMKLA5s

Paper: PMC7553959
